Paper: PMC3025563
Source: Rummagene, which extracts columns of genes from supplementary tables. Genes are given as human symbols even where the study used another organism, and not in the table's order.

Column: gkq1005.nxml--Name
Caption: the lower panels of Figure 3a and b and the calls are summarized in **Table 5**  Potential somatic mutations are listed as defined as base positions with an absolute difference in reference allele ratio of at least 0.30 between tumor and normal samplesCAPCMETCDKN2ACCND1MRE11AATMNF1HER2EGFRTP53CCNE1HER4HER3AKT3FBXW7KRASAKT1SMAD3STK11AKT2
Genes (28): AKT1 AKT2 AKT3 APC ATM BRAF CCND1 CCNE1 CDKN2A CTNNB1 EGFR ERBB2 ERBB3 ERBB4 FBXW7 GNAS IDH1 KRAS MET MRE11 NF1 PIK3CA PTEN SMAD2 SMAD3 SMAD4 STK11 TP53

Column: gkq1005.nxml--Gene
Genes (20): AKT1 AKT2 AKT3 APC ATM CCND1 CCNE1 CDKN2A EGFR ERBB2 ERBB3 ERBB4 FBXW7 KRAS MET MRE11 NF1 SMAD3 STK11 TP53
